Paper: PMC6679279
Gene lists read by software from the paper's tables and supplementary files (Rummagene). Names were converted to human gene symbols, whatever the organism studied; row order is not kept.

Column: sensors-19-03128.nxml--Order
Caption: seven point Likert scale. The orders of precedence for all factors are listed in **Table 4**  Mean and standard deviation of all risk factorsF1F2F3F4F5F6F7F8F9
Genes (7): F5 F7 F9 ATP5PF F8 F3 F2
